Paper: PMC11417371
Gene lists read by software from the paper's tables and supplementary files (Rummagene). Names were converted to human gene symbols, whatever the organism studied; row order is not kept.

Column: gkae504_supplemental_file.pdf-1-TBP
Genes (14): BBX, RTRAF, IMP3, RBBP6, SART1, PRPF38B, ELOA, ZFC3H1, TSR1, PRPF40A, WDR3, NHP2, SFSWAP, DDX55

Column: gkae504_supplemental_file.pdf-2-Unnamed_1
Genes (28): UHRF2, VIRMA, MPHOSPH10, LSG1, ERCC3, SFSWAP, ZCCHC8, ZC3H18, MLLT1, KIF23, FMR1, PDCD11, RACGAP1, NAT10, NIP7, CCDC86, UHRF1, GTF2H4, IMP3, DDX18, NXF1, NUFIP2, TFCP2, PWP2, TRMT112, IMPDH2, SRPK1, FXR1

Column: gkae504_supplemental_file.pdf-3-ZCCHC9
Genes (14): NOM1, RMP64, NXT1, NUP133, EXOSC4, MSL1, SEH1L, ZNF787, RAD18, INTS13, PIP5K1A, WDR74, WDR46, PAK1IP1
